Source: Rummagene, which extracts columns of genes from supplementary tables. Genes are given as human symbols even where the study used another organism, and not in the table's order.

Genes (2048): PTGIS, EXD3, GALE, STARD8, PPIF, PLAAT4, TMEM204, HBEGF, GEMIN5, LGALS3, NR2F6, SIGIRR, IFNG, TRAP1, NRSN2, ADRB2, PDGFB, SDC4, ZBP1, SMPDL3A, APOL3, POU3F3, SYTL1, NSUN7, RGS16, PMEPA1, BFSP2, VEGFA, ARHGEF10, GINS3, CTTN, OTULINL, TMEM177, RACGAP1, HOXB6, IL1RN, IGFALS, ARMC2, GPR137C, TSPAN15, CPM, SOAT2, AKAP13, CASP8, EPCAM, CA7, HECTD2, WDR18, PPP6R1, GNA15, GOSR2, ARPC5L, DPP3, YIF1A, MMAB, MAGEF1, CYSLTR1, TMEM80, CS, DERL3, BRIX1, TLR5, C3orf52, FRAT2, PAQR4, MRPL52, SLC23A3, HPGD, FLCN, CLK4, ANTKMT, FABP5, SCARB2, SRPX, LGALSL, MPV17L2, EIF4G3, WBP1L, NAMPT, GIMAP2, GEMIN6, CBS, GIMAP4, TWIST1, NELFA, CD37, NLRP1, LANCL2, TMEM161A, E2F3, ATP6V1G1, ACOT4, SLC2A3, IDS, DNAJC6, GPR68, CHAC2, TXNDC16, SLC44A1, GTF2I, PLTP, FADS1, LMO7, DNAJC4, SESN1, TLE5, DNAJC27, RNF149, SCP2, LRRN3, FLI1, KPNB1, RHOU, HLF, SYTL2, DAD1, FSD1, YKT6, RB1CC1, RBL2, STARD9, SOWAHD, ICAM5, ING4, SMIM24, NEB, FCRL4, IL12B, FGR, EXOSC4, PRPS1L1, NUP98, GPSM3, MCUB, PEMT, WIPI2, ST6GALNAC2, CYB5R2, SUSD1, TSPAN18, FLT1, CRLF1, GIMAP1, PTGIR, ALOX5, SLC25A37, CD22, TAS2R10, GPAM, OGT, METTL15, TNFRSF4, ZMYM6, CAMK4, IFIT1, FHL3, IGSF11, UTS2, TUBG1, FASTKD4, TSPAN32, IRF7, SULT1B1, ANKRD36B, CHST12, ZC2HC1A, ATM, ZMYM1, PLXNA4, MYO1A, KLRB1, PA2G4, VARS2, CCL1, FGD4, PSMD14, MCM4, CDKN1A, MLLT11, PLS3, ZBTB38, NR3C2, CSF2, IDE, SPATA13, SRSF12, AUTS2, GPR3, BCO2, HSPE1, CISH, FAM117A, EPHX2, HSPBP1, CSPG5, FUOM, LAPTM4B, MEF2C, TASL, C17orf58, NOP14, IFFO2, HBD, PES1, HIVEP3, CYBRD1, ARFGEF3, EPSTI1, PLXNA1, DDIAS, LMO2, EXD2, TNS1, RSRP1, GAS2L3, RASA4, CETN3, PYCR3, PIMREG, SLC5A6, TNXB, TAFA1, RBM5, FHIT, HLA-DQA2, HBP1, WDHD1, ADAP1, GARIN3, CXCR4, SLC25A19, BLTP1, RETREG1, COL6A3, KCTD15, IL13RA1, ACSM1, BTG3, MORC3, KCNA6, FEN1, APOO, TBC1D12, FCRLB, SHROOM1, PTAR1, SLC7A6, FIBP, RAPGEF3, MINDY1, TNK2, TSPOAP1, PLAUR, FSCN1, NETO2, DYNC1LI2, NRP2, MYC, RIMKLA, TKTL1, ZNF91, CENPV, NLRC3, RNASE2, XYLB, HILPDA, NIBAN3, DPYSL4, EIF4E3, UNC45B, DNAH8, ELAPOR2, ZBTB32, ZNF222, ARRDC5, CPXM1, KIR2DS2, HLA-DRB4, PYHIN1, BTBD7, CAMTA1, TRANK1, TRIM52, TIMM50, PTEN, TIMP2, TYROBP, IL17RA, CTSF, TMC4, CXCL11, NRIP1, TRPS1, BIK, LMLN, PLCD1, RESF1, STIP1, ACCS, JUNB, ANP32D, FBXO32, POLD2, ARAP3, ZNF548, LNPEP, CHCHD4, ERCC5, MBNL1, CTSC, MNMIP1, HSPA8, BSND, TLR6, MAFB, LDHA, SLC2A5, DYRK2, AHRR, LEF1, IL3, SNED1, NPHP1, GNLY, AQP3, BRD8, NCS1, BMAL2, LTF, KIT, TTN, NUP155, GATA6, LY9, MANSC1, HLA-DMB, ADAM15, PRDX4, PBX4, ETV7, ANP32A, GCAT, NIPBL, CXCL1, TLR4, EEIG1, NPW, SGK3, FYB1, GPR34, PSMG1, INSM1, RBM20, OGA, NOXO1, FIP1L1, IRF9, SPON2, AICDA, MFSD2A, S1PR1, ZBTB16, ETV5, IQCN, MRPL24, LRRC2, ANKRD18B, IRS2, CALCA, CCND1, NAT10, CDC25A, PRDM13, CREB3L3, BCAT1, DLEC1, HTRA3, C8orf33, CHORDC1, KAT2B, STK17A, TGFBI, CD82, RASGRP1, CRBN, PLCL2, B3GALT2, GRAMD2B, HSD11B1, PTPRO, LIME1, ATXN7L1, CNNM2, GALNT14, PTRHD1, RPP25, EPHA4, CCDC28A, EED, CEBPB, TAGLN, TGFBR2, SMARCA4, KIR2DS4, CBX6, PLAAT3, CCT7, CCL17, GMDS, TRMT61A, SLC12A7, LIMA1, ANKRD44, MCAM, P2RX5, ANKRD12, GINS2, SLC46A3, CCPG1, SCARF1, MLLT3, SARAF, ACY1, TMEM145, MAP4K4, ADAMTS14, ZNF501, PLEKHG3, JAKMIP1, SF3B3, NUP88, METTL13, ZNF671, KLHL23, TMEM231, CYB5D1, HYLS1, SPSB1, CCDC92, HAUS7, CAPG, SPRYD7, LTC4S, UCK2, DDIT4L, FCGR3B, SYP, CCT2, SLC37A4, TNIP1, DPYD, TMEM50B, CD1B, PDLIM7, SLC31A1, ZFP36, ZNF879, GIMAP7, IGFBP7, PDZK1, JHY, ERBIN, SLC9A5, ATG7, NBPF3, KBTBD7, ADCY4, PODXL2, GPA33, CTSO, SAMD9, CBX7, CFAP276, PAPOLA, GZMM, RCBTB2, RGL4, PPP1R2, DNAJC11, RTL3, CHID1, KIF20A, HK1, DPEP2, CDC25B, DDAH2, AHSA1, EXOSC8, LONP1, UPRT, BBS2, KCNG1, KATNB1, PSME3, HPGDS, TNFRSF17, YBX1, ZNF480, AIM2, MFSD1, CDC42SE2, UBE3C, PCMTD2, DDX60, LPAR3, ASB2, TREM2, DUSP2, ZNF641, ITPK1, STOML2, HSP90AB1, CCNB2, AMT, WDR81, HERC5, NR1D1, ALAS1, SYF2, CCT8, MBP, BFSP1, PLA2G4C, CD27, TMEM52, MAP2K1, BRI3BP, GPR155, ZNF75D, MYLIP, ACP5, TRIM36, ACSS1, ODC1, HDDC3, TRABD2A, SPDYE1, TRNP1, LAX1, HSPA5, MT1X, ASPM, IL21R, SPHK1, LIMD2, MTLN, TESMIN, SP2, HNRNPAB, NTAN1, CCT5, SLC16A2, TMEM123, FOXA3, ST6GALNAC1, GABARAPL1, H2AC6, NMRK1, CRACDL, APOL6, TCP1, MTHFD2, CFLAR, TRIP10, ECRG4, CAMK2B, POLR2H, SPOCK2, HPSE, POLA2, BCLAF3, UXS1, DLGAP5, MAPKAPK3, EFHC2, FDFT1, DLL3, MRPS10, SEMA4A, WASHC2C, DISC1, RRAGC, PLBD1, SYNE2, PREPL, DZIP3, POLR3G, RBM19, PLXNB1, FBP1, MFSD11, RORC, CBLB, GZMK, CD36, MAL, PSTPIP2, FAM241A, PDGFC, LRFN4, SLC27A2, PAIP2B, IL2, AK5, LDLRAD4, TLCD3A, CENPE, ZNRD2, FARSB, G0S2, CDC42BPG, ZNF610, AVIL, NEIL2, FAM110D, ARID3A, LGALS2, CREBBP, KLF6, CTDSP1, PDCD2L, IFIT2, WIPF2, CCL3L3, LY86, MYO1D, RFFL, UTP11, PSCA, PAM, FASN, WDR5, HEMK1, CFAP68, FGF2, CDK5R1, PDIK1L, INSIG2, ATAD3A, FCGR2B, LARP4, CREBRF, ELL3, TRIP6, FOSL1, CPNE8, NPRL3, CASKIN1, AHDC1, AMDHD2, NCR3, FMO5, EGR3, SLC29A1, PARP11, GRAP, DENND5B, EIF1AD, FGD3, ARL6IP5, GNPTG, ENTHD1, TRAT1, SIGLEC12, APH1B, ITM2A, DCTD, PLAC8, UBL4A, PEX5, PSEN2, SANBR, MALL, MREG, OLAH, ERAP2, SETD7, SFXN4, CYFIP1, CAD, CASP1, KLF3, CILP, SLC35G2, AGAP3, MTAP, TRIM5, PPP2R2B, NFE2L1, DFFA, HOMER3, C7orf57, ASPHD1, SELPLG, NEURL1B, P4HA2, S100B, ZBTB1, BORCS7, GLCCI1, CALCOCO1, IGSF6, MT1F, FGL2, FERMT1, SPATA6L, HKDC1, RBPJ, TMEM158, PPP2R5C, FCMR, IER3, FOXK2, ZNF658, FAM76A, BBS5, NRP1, BATF3, CNR2, WWC3, COXFA4L3, RABGAP1L, CRIM1, RTKN2, CA5B, SLC38A1, GOLGA6L6, TMEM59, WARS1, KLF9, DNAAF5, SLCO4C1, DCK, UQCC6, PRSS21, CRIP1, CCDC30, TONSL, SH3KBP1, PGGHG, SLC9A7, AHCY, SH3BP1, PLXDC1, EXO1, ITPRIPL1, GPN3, KLHDC9, KMO, NOCT, NLN, SH3PXD2A, ORC1, TLE1, PHLDA1, PHF20L1, PHF11, SH3BGRL, RRP1B, ZFYVE26, DKK3, RIPOR2, PDAP1, EEPD1, BAZ2B, EEIG2, PHLDB2, F2R, DNAH11, PPP1R16A, MBTD1, LY96, PTPRCAP, NAA11, RASGRP3, CUL5, PRKAR1B, SEMA7A, PUS7, P2RX7, NOC2L, REC8, FARP1, RASD1, LCOR, SRP68, GRB10, ZNF550, CAMKV, CFP, PSMD2, MMP25, ESR1, PINK1, RNF103, C12orf42, SLC17A9, GPR87, CCDC191, ARHGEF3, GALNT10, SORL1, ADD3, NMT2, ZNF518A, DBH, TLR1, CMSS1, PRMT2, TUFM, QNG1, CDC6, ATXN7, PDE3B, PYGM, ALKBH2, HLA-DRB3, CD3G, DAPP1, FCGBP, SLC38A5, BYSL, TSPAN14, TNFRSF18, BNIP3, WDR25, ANKRD55, IL15, SH2D1A, FBXL5, KIF7, DACT1, NSG1, RBFOX2, MZT1, DHRS12, OMA1, VSIG1, KISS1R, MACROD1, SDHAF4, CHD6, SLIRP, NACC2, GSAP, CST6, SFXN1, A1CF, LEPROTL1, KLRF1, CHRNA5, NECAP2, ITPKA, CSF3, ASNS, CCNG2, KCNN4, GTF2IRD2, TFPI2, CYLD, SMURF2, PPM1J, CLIC3, UBE2I, IL11, ZNRF2, HPDL, TFAP4, EOMES, MYO5C, WASHC5, LMBRD1, EIF2B3, AUNIP, MYADM, KLF12, ADNP, ARHGAP31, CIRSR, IL9R, TMEM132A, NDRG2, GNA12, NDRG1, SYNE1, METTL21A, RGS18, COPS7A, COL5A3, MFAP4, CHPF, LTA, ITGA2, CXCL3, ATP11A, CTSL, LHFPL6, KANSL1, DCUN1D5, PSMD12, ARRDC4, KCNQ5, FBLN5, NFE2, EIF4G1, PHKA1, SERINC1, MMP1, NID2, HPCAL1, TXK, PELP1, TRIP13, CXCL8, SLC25A22, EVI2A, NAIP, SGSM2, CCSER2, TNRC6C, LGALS1, ZSCAN18, CENPA, DPP4, ZNF582, TCEAL4, MAMLD1, FGFBP2, ANKRD33B, BCL2A1, IL7R, MYOF, TLE4, SPSB3, IL6ST, BBC3, KIAA0513, ECE2, JUP, RIGI, ADRA1B, CCDC146, FAM107B, ACVR1B, DSC1, PARP8, DCTPP1, MAGOHB, TIPIN, NLE1, AKAP9, IGLL1, RNASE3, RHPN2, PKN2, DRC2, SORD, ZNF500, RC3H1, GIMAP8, IGBP1, VCPIP1, ASAH1, PGD, PDP1, C2orf72, NT5DC2, TMEM140, DHX33, ACSM2B, MAP1LC3B, TOMM22, TLR7, GNG8, IGLON5, BOLA3, KIF11, MPP7, HPS1, RELT, TSPAN2, EIF4EBP1, ANXA2R, IL23A, PCGF5, TIPARP, TFB1M, C4BPB, TMCC2, GARNL3, BMERB1, AGO4, PTBP3, PLEKHM1, HLA-DRB1, HP1BP3, AFAP1L2, SLC41A1, MTHFD1L, SPOUT1, HERC6, NPL, B4GALNT1, IGFBP3, COL9A3, NAPSA, MGAT5B, ASPNAT, CD96, SHB, RPS26, AIFM2, POU2F2, MET, NADK, ATP2A2, WDR4, GBP4, TC2N, RELL1, USP31, ANKLE1, TFRC, ZCCHC18, IL11RA, MXD4, RELL2, HNRNPA1L2, PHF19, SACM1L, UPP1, FARSA, PTRH1, GALNT18, DRC11, KIAA0825, SMS, ID3, S1PR4, NR6A1, PCNT, DUSP6, PLCL1, RTL5, INF2, DNAJB5, NOPCHAP1, XKR3, MUC20, TCOF1, SDCBP, SORBS3, KLRG1, VLDLR, TMED8, TPSAB1, RPUSD3, ME3, GLIPR1, P2RY14, DUSP3, PTGR2, SMPD3, DRAM2, DMC1, E2F5, SIRPA, IPO4, PDLIM4, KIAA0408, ZBED2, PTGDR2, JCHAIN, DGAT2, UTP4, MLX, SELP, PHLDA2, PVR, ACSM2A, SHISA3, VNN2, KCNN3, GRPEL1, STMN3, SRM, GCC1, TMT1A, OCM2, MYBBP1A, NRCAM, ALG3, IL1A, TRIM22, HTR3A, NDFIP2, ACSL4, MESP1, FAM117B, PTX3, TNFSF13B, CYP51A1, IL17F, GKAP1, VDR, EWSR1, LOC728392, ATOX1, CFAP95, SLC2A4RG, ARHGAP33, MVB12B, CHI3L2, SCD, FRY, IFIT3, GPAT2, ALDH1L2, CDKN1B, CLC, ANLN, HAGH, ZC3HAV1, PINX1, CCDC97, IPO5, ZNF586, CAVIN3, BCL9L, SCFD2, IL26, IL10RA, DNAJB9, CD244, CALHM2, ZNF506, HLA-DMA, JAML, FCGR3A, TIMP3, NTN5, STK32C, TRAM1, MRPL42, DCTN3, PLEKHB1, TMEM87A, WTAP, NAA15, LNX2, BMAL1, HTRA2, PNRC1, UNG, ABLIM1, CD28, ERP27, DYSF, MXD3, P2RY8, CYP1A1, MRPL3, GLMP, PPP1R21, KIAA1671, PDLIM1, PDK1, CSTF3, AIRE, ZFHX3, CACYBP, PKM, CAPN2, SIRT1, BCL11B, TCP11L2, HOXB3, MTHFD1, BCKDK, TERT, DPF1, EPC2, TPO, DNAH14, ANKRD9, PDIA5, PLAGL2, ORMDL3, MARVELD1, ADAM19, LIF, NPM3, ANKRD37, MORN4, TLN2, CCL25, THBS1, KAT6A, FAM86B2, CHN2, YWHAE, GPT2, ZNF613, PGBD3, PPP1R14B, PCNX2, PFKM, ETV4, ADGRG6, UBE2T, BACH1, LYSMD3, SERPINB8, ZMAT3, LRRC20, PLGLB1, RGS1, IFRD2, MPZL1, TNFRSF8, HGD, IGF2, INSIG1, SLC22A4, PBLD, LPAR6, ALDH1B1, COL15A1, ZDHHC20, THOP1, HACD4, TBC1D20, INPP5K, OMG, TUBA4A, KLF2, MRPS35, CHTF18, ACTN1, BLOC1S1, CLEC4D, ABCA1, ASGR1, BEND5, DPP8, IL36B, PNOC, MRPS17, TBCC, EBI3, EEF1AKMT1, TOMM34, CARD16, HSPA4L, SPINK2, JAKMIP2, XYLT1, DGKD, SIGMAR1, SLC33A2, KLHL24, C1orf162, THAP9, FHIP2A, CATSPERB, TMX4, RABGGTB, FKBP4, GGTLC1, FAABTP, ROPN1L, MCRIP2, NIBAN1, PDXK, ATP10D, CHST1, HECA, NTRK1, CTSK, GCSAM, HBG1, TFF1, NAT14, HBB, ANKHD1, RGS13, GPSM2, NGEF, SMDT1, ZNF541, GNG7, DNPEP, NAA10, HMOX1, MRPS2, TNFRSF21, MRPL17, TCF4, CD8A, METRNL, CKAP2, RFLNB, WBP1, MMP10, ANXA8L1, MYO6, SASH1, NCR1, RILP, CTTNBP2NL, SAMD3, MRC1, SMIM14, SLC9A9, TEDC2, FAM216A, CXCL13, SULF2, ENPP2, HMGA1, HOMER1, PRR7, TXNIP, TPI1, AK9, DRC12, COTL1, INAVA, CGREF1, SESN3, LYRM9, PDGFA, RNPS1, NOSIP, AAMDC, DDX60L, CXCR6, PLOD1, CHAF1B, SLC39A3, NDC80, ADGRA3, ELOVL6, EFR3A, SLA, GINS4, ITPRIPL2, ZNF180, OSTM1, HLA-DRB5, MRPS25, NUP93, B4GALT2, PCBD1, KLHL36, SPARC, INHBA, IL2RA, STAT4, NUDT14, ADAM8, PARP12, TBL1X, EVI2B, DDC, ISOC2, ZNF350, GAB2, MSRB2, COA7, PFKP, ZBED3, DUS3L, EEF1E1, AK2, NPPC, MRPL37, CFAP206, SHISA5, TBC1D23, SPR, FAM234B, TNRC6B, CLPB, RAB27B, ZFYVE1, NDUFAF8, RECQL4, MIX23, TCF7, PRPS1, ARHGAP25, FANCE, CEP350, MAP3K20, VWCE, SYNJ2BP, ACTB, RAP1GAP2, SLC2A13, PLEKHA1, POLH, DNM1L, ABCC3, DIP2C, SVOPL, MS4A7, WHAMM, SNRNP70, MCTP2, RFC2, TMEM121, SVBP, MOB3B, SERINC5, N4BP2L2, CA5A, TMEM198, DYRK1A, PPME1, RUBCNL, EXOC1, PIK3R1, FAM167A, MRFAP1L1, NBPF15, CCR5, ZNF419, ZNF618, HLA-DRA, HK2, FKBP7, ATP7A, ABCG1, DIDO1, HSD17B11, SNAPC1, SLFN5, OCLN, POLD1, SENP7, S100A10, RSAD2, SLC39A13, ZNF573, PRMT1, RNF168, YBX3, ZNF112, TEAD4, BCL2L13, CXCR3, CCDC78, PIK3IP1, ABCA5, PDP2, SERPINH1, ZNF599, RUVBL1, FTH1, RGS9BP, EVI5, SPPL2A, LTK, ADK, NDUFAF2, SLC40A1, PRMT5, ARHGAP20, PTPN4, RASGEF1B, WDR64, PATJ, SELL, SLC75A1, FZD9, EXOSC5, GOLGA6L9, LRP1, RCOR3, ATOSA, TUBG2, TBXAS1, DPCD, TMEM130, KRT2, SH3BP5, MCOLN3, SPON1, ZNF652, GRAMD1B, CASP5, RAD18, PTGER1, LGALS9C, YPEL5, APOBEC3H, MICAL2, KIR2DL4, RPS6KA3, LRRN1, KANSL1L, SYNPO2, SLC30A1, MRTO4, LTB, TOP2A, KDF1, ARL6IP1, LRFN2, NUDT11, AGMAT, ASCL2, STK38, TRIM13, SLC26A11, GNAI1, CYTH1, TSR1, TCEANC, LGALS14, TRDMT1, ZNF607, RXRA, MEGF9, NTHL1, DHRS2, CSNK1E, POFUT4, PFKFB4, TTC32, GPR18, NCKAP1, ILF3, ZNF792, KANSL3, TRMT1, CCND3, TAGLN3, DESI1, MFSD12, CD200R1, RHOXF1, RALA, ACOT9, SLC22A2, KLHL18, CD248, XAF1, MEX3A, MAEA, RGPD1, WNT11, CIAO1, ZNF235, FAM241B, COPRS, PDXP, DNAJA4, LRP6, RUNX2, PSD, SLC13A3, PRKAR2B, FXYD7, APOE, MSMO1, CENPF, CMTM4, FHOD1, IL18BP, TNNT3, FBXL3, GART, C2CD5, BOP1, AKR1C3, CD84, KLRG2, TNFRSF13B, RICTOR, SLU7, CACNA1I, SLC38A10, AGFG2, TLR3, TRAF1, CTU2, ARRDC2, CD101, B9D1, SERPINB2, MTX2, POLR2D, FYRD1, ANXA1, NEK6, PSRC1, PSMD1, BLNK, SCML4, BLK, TLX2, ZNF33A, ELF1, BMF, DTNBP1, MAP2K6, PRKCH, MNS1, KRAS, RAB31, RNASE4, NR1D2, TIAM2, GIMAP6, QTGAL, PTGER4, F12, FCRL5, WNT10A, ZNF688, CBFA2T3, PFAS, YPEL1, ALOX5AP, HENMT1, ANKRD13A, RORA, CD8B, APOBEC3A, EMG1, NME8, STC2, TENT5A, P3H4, TMEM71, YPEL4, SRGAP3, SKP2, GPR171, TPM2, GLIPR2, TSPAN13, ARMC9, EMB, RMND5B, MKNK2, KCTD12, SAP30L, TNFRSF9, S100A8, BHLHE41, FTSJ1, CTDSP2, PYCR1, AHNAK, APLN, TRMO, PCK2, PIM3, MAP7, XRCC6, CCDC112, CYTIP, CAPS, ANKRD34A, NTN1, HOPX, SLC25A11, TMEM97, LHPP, PDGFD, ZNF683, ZNF776, SDF2L1, CMC1, CIART, RCC1, FNTB, TDRD7, MAN2B2, HSPA4, S100A4, STAT1, CDK6, RRP1, CLK2, TIMM8A, CARD9, GRAMD1C, CRACD, TSLIG3C, RETN, STAT5A, FPR3, FZD5, TLCD1, BCL6, TMPRSS3, DNAI4, ZNF395, CDKN2C, MS4A4A, HSPD1, CEP70, PLEKHO1, ONECUT2, RASGRP2, MNDA, PTPN14, DHODH, HNRNPD, SLC43A3, DBN1, BDH1, SNTG2, FLT4, SERPINB9, NDST1, ABHD11, YRDC, MOCS1, ABCD2, SLC39A4, GCK, IRF4, CXCL2, HMGCS1, TRIB2, NFIL3, ZNF583, ITGA6, HS6ST2, NR4A3, RRP9, TTC22, KIR2DL2, OGG1, MRPS16, HAGHL, MYH10, NIPSNAP3A, PTPN22, SIGLEC10, UBQLNL, NOS3, SLC44A2, FH, IMP4, RPS6KA5, ZNRF1, GGTA1, OPTN, DAZAP2, LHFPL2, PAG1, TMEM147, MYBL1, SHH, GPHN, MGAT4A, YPEL3, ZNF831, FANCL, PNPO, PPM1F, CALD1, LAMP1, SLC26A6, CDC45, CSF1R, PFDN6, ENO2, RAB37, CEP19, B9D2, AMIGO3, RNF213, CYTH3, ZBTB3, POLR3K, SNPH, YPEL2, MSTO1, HUWE1, VEZF1, WDR12, LST1, ZNF471, AMZ1, NUP188, LMNA, ZNF773, ALKBH7, PAN3, CCT4, CDKL2, FAM89A, H4C16, DHRS11, CCDC121, SMN1, GML, MTFMT, PUSL1, ASS1, PARVB, C2orf68, SLC30A3, POLA1, FCRL2, SCARB1, SNX5, GJB2, GPR84, GNG4, RAB33A, GPNMB, RPL22L1, HOMER2, CCL23, PTPRH, GCNA, NUCB2, TUBB6, MX1, MEGF6, CD180, ADA2, CD300C, QPCT, CHCHD6, CIBAR1, NUDT10, ANKRD13B, POGLUT1, C1orf54, RSPH4A, SCML1, PGM2L1, MCM7, SLC25A10, DHCR24, DLK2, BICRAL, TPP1, IMMP2L, MEOX1, FAM13B, CMKLR1, EBNA1BP2, ABTB2, SHC4, CBR4, ARHGEF11, CDCA7L, SERBP1, WDR74, CDKN2B, ABCA7, DACT3, SH3RF1, PACSIN1, ANGPTL4, SAP30, GSTA4, MORF4L2, RBMS1, ZNF449, KLRC4, LAPTM5, NDRG4, DOT1L, SPICE1, CYCS, ZNF154, CSGALNACT1, BRD1, CUX2, SSTR2, ZNF549, DENND10, CTPS1, STX1A, RGPD2, NUDT8, COMMD6, CLEC18B, RNASE1, PRKAB2, SH2D1B, BIN1, RPF2, TSKU, GOT2, ARHGAP9, CELF6, B3GALT4, TNFRSF10D, MS4A1, KRT72, JMJD4, NPC2, BPNT2, AIG1, MYO1F, NLRP7, PTPRN2, LAMB3, SURF4, PAK2, GNG12, SLC1A1, HLA-DPA1, ADHFE1, GLB1L2, FOXJ1, TARP, TMEM176B, ABCC4, ANO9, PTPRC, SLC19A1, ELL2, TMEM245, GBP1, PRUNE2, SAMD1, GOLM1, HLA-DPB1, LAIR1, C20orf204, GLRX2, GJC1, RASSF2, LMAN1, TNFSF11, BCL2L1, SLX9, FAM13A, MCM2, RIPK1, NRN1L, CAST, LETM1, HLA-DOA, UCHL5, RTP4, PGAM5, LAMA3, SLC39A14, CYP27B1, HDAC4, MYO1B, HSF5, AEBP1, CCDC86, SLC4A4, TP53INP1, ABTB1, DQX1, PYCARD, ZBTB20, CCT3, DUSP4, PSMB5, KIAA0232, NEK2, STRIP2, MAN1C1, FNDC9, PDCD4, PTGDR, NELFCD, ITM2B, ZBTB7B, RRP7A, NEFH, VPS4B, ADM, PHEX, TXLNB, DAPK2, CEP68, CTNNA1, CASP4, G3BP2, TARS2, HSD11B2, P2RY1, PYROXD2, PTGER2, SAMD9L, DOCK7, BIN2, CCL22, PHB1, DENND4C, MX2, HMBS, UBAP2L, DET1, MGP, RNF208, TTC39C, RBM47, CPQ, ANKEF1, CAMKK1, PAICS, SOCS2, BMP1, NECTIN1, BCL2L14, RABEPK, L1CAM, ADM2, FLT3LG, PTGFRN, SCCPDH, GFOD1, METRN, ADGRE2, NOLC1, ZNF365, CLK1, ZBTB44, CCR2, FAM90A7, PPAN, PFDN2, TKFC, HMGB2, NME1, MCM10, EFCAB14, CCND2, PELI2, TXNDC17, ITGAM, CCNG1, ERBB3, ENPP1, GREM2, PHGDH, CAMK1, PAWR
Column: ncomms3980-s2.xlsx-mRNA-C_AvsR-Unnamed_5
Caption: Supplementary Data 1microRNA and mRNA microarray data. Primary human T

Paper: PMC3905700
